Source: Rummagene, which extracts columns of genes from supplementary tables. Genes are given as human symbols even where the study used another organism, and not in the table's order.

Genes (14): MS4A4A, CD8B, HLA-DQB1, CD79A, ITGAM, HLA-DPA1, VSIG4, PTGS2, ITGAX, CCR7, IRF5, HLA-DRA, CD1C, NRP1
Column: ijwh-13-991.nxml--Immune_Cell
Caption: MIAT with biomarkers of immune cells in BC using GEPIA database. As listed in **Table 1**  Correlation Analysis Between MIAT and Immune Cells Related Biomarkers in BRCA Determined from GEPIA DatabaseB cellCD79ACD8+ T cellCD8BCD4+ T cellM1 macrophageIRF5PTGS2M2 macrophageVSIG4MS4A4ANeutrophilITGAMCCR7Dendritic cellHLA-DQB1HLA-DRAHLA-DPA1CD1CNRP1ITGAX

Paper: PMC8548061
